Paper: PMC13799615
Gene lists read by software from the paper's tables and supplementary files (Rummagene). Names were converted to human gene symbols, whatever the organism studied; row order is not kept.

Column: v1.xml-Table_2-Feature
Genes (14): BCL6 CD4 CD40LG CD80 CEBPB IL12B IL12RB2 IL13 IL13RA1 IL18R1 IL6 JAK1 STAT1 TLR6
